Paper: PMC11892228
Source: Rummagene, which extracts columns of genes from supplementary tables. Genes are given as human symbols even where the study used another organism, and not in the table's order.

Column: 12245_2025_Article_861.nxml-Table_2-Feature
Genes (5): BTN1A1 DBP HR ID1 RENBP
